Gene lists read by software from the paper's tables and supplementary files (Rummagene). Names were converted to human gene symbols, whatever the organism studied; row order is not kept.

Genes (11): FBN2 UGT8 GUCY2C AGA DOCK11 GLYAT GCG ATM MPG CGA SFXN1
Column: PLD3-8-e592-s001.xlsx-Table_S12-Unnamed_9

Paper: PMC11176578
